Paper: PMC4314325
Gene lists read by software from the paper's tables and supplementary files (Rummagene). Names were converted to human gene symbols, whatever the organism studied; row order is not kept.

Column: v1.xml-Table_I-M3P
Genes (10): ADAMTS9 ANK2 ATM BRAF CCND1 CRBN CUL4A CUL4B CYLD DDB1

Column: v1.xml-Table_I-Unnamed_1
Genes (10): DIS3 DNAH5 EGFR EGR1 FAT1 FAT3 FAT4 FRYL HECW1 TENT5C

Column: v1.xml-Table_I-Unnamed_2
Genes (10): IRF4 KMT2C KRAS LRP1B LTN1 LYST MECOM NBPF1 NEB NR3C1

Column: v1.xml-Table_I-Unnamed_3
Genes (10): NRAS PRDM1 PSMB5 PSMG2 PTPRD RASA2 RB1 SP140 SPEN TIAM1

Column: v1.xml-Table_I-Unnamed_4
Genes (7): TP53 TRAF3 TRIP12 VCAN XBP1 ZFHX3 ZFHX4
